Gene lists read by software from the paper's tables and supplementary files (Rummagene). Names were converted to human gene symbols, whatever the organism studied; row order is not kept.

Genes (1245): IRF5 DUSP16 MIB2 RBKS H2AC6 CLN8 AP2M1 RASSF6 CBLN3 CCND3 RASA3 TFRC DHCR24 STAT1 PSMB9 RPS18 GPBP1L1 C1S SYTL3 ZNF668 IFNB1 KIAA0753 ARHGEF6 PON2 SCCPDH SETD1B MCOLN2 CSAD TRIM14 ASF1A ENTPD6 TNFRSF14 PRMT1 PRDX3 STK38L GCH1 PARP9 ATF3 RUNDC3B PRKD3 IVNS1ABP ARRB2 FGF10 PDK1 DGKZ DMXL1 SDC3 CEACAM1 EIF3I S100A8 RANBP6 SPATS2L ZSWIM4 MCM3 KMT2D GAK DNAJC4 SLC25A39 LRRK2 SLA OPTN CD302 NCF1 KCTD3 SLC29A3 PRKACA PDHA1 ATAD2B AHRR ZNF568 ADSS2 ING5 RBL2 UVRAG NFKB1 WIPI1 PLEKHM2 ATP10A KLRG1 SREBF2 MOB3B PLEKHA8 DCXR AIF1 TRAPPC2 PSME1 COL15A1 TECPR1 KCNN3 ACAA1 NDUFV1 DAPP1 SQLE CLPP H1-0 GSTP1 MTMR4 RAPGEF2 SLC46A1 PLPP1 CD5L FCHSD2 SLC60A1 KMT2B PLK3 DHRS4 ARHGAP21 TNFAIP3 MAOA PLSCR1 SIDT2 MFNG FAM20A CPM CCDC102A MTA2 SPIC RAB11FIP3 GLT1D1 RASSF2 SESN3 GLB1 NKX3-1 PABPC4 MAFK ACKR3 SWSAP1 ANKRD11 IL23A CISD3 NCOA3 RSAD2 MSH2 CBX6 HS3ST3B1 DCSTAMP IFNAR2 NAPRT ISG15 MS4A1 TNF SNAP29 RALGAPA1 EDN1 CRYAB PLGRKT B3GNT7 PELI1 PIM2 THOP1 HIP1 ECHDC1 CDH13 ZNF239 FPGT WARS1 BKGD GLCCI1 NEDD9 TAPT1 MAF NAB2 PDLIM5 STRAP WBP4 GSDMD JADE2 IQGAP1 PAK4 LST1 CD180 TMEM140 DAPK3 MAX ACTN1 TNPO3 YIF1B SWAP70 VPS13C CDC42EP3 TM7SF2 CALCRL PAFAH1B3 EVI2B AP1S2 EPHX2 ATP5IF1 HSD3B7 PSMF1 MRI1 SLC35D4 SERPINB10 OSM DNAJB4 PRKAR2B SLAMF8 MCRIP2 CTPS2 CRYBG1 SIPA1L2 SERPINB8 ENDOV DDX27 LACTB2 B4GALT5 TMEM107 LAT2 ATRNL1 CSRP1 GAS7 IL4R GADD45B NEIL2 PRC1 ANXA1 GAL3ST4 NR1D1 LDLRAD3 ADH5 AKAP11 BOD1L1 GCDH IFRD1 SNX10 CYRIA HEG1 POLRMT PTPN1 IFT46 ADAM8 PLEKHM3 ACSS3 SCRN2 SLC16A9 BCAR1 VRK2 RFX1 SLC25A3 RELB SLC25A12 GPSM1 TRIM56 CCDC191 TCTA ZNF517 CASP8 PARP12 IDH1 RCN3 ADAR HMGB1 MIGA1 TRIM8 TCEA3 FDPS RBM42 CRAMP1 XIAP STOML1 ZNFX1 ZNF628 VCPIP1 ARHGAP6 TRPS1 RCN1 PID1 CBR4 LGALS9 STARD13 BICRA SCEL NOD1 NCOA5 MYO9B TMEM40 NAGK ANGPTL2 BIVM RIPOR1 MECR TCP11L1 CTSO OFD1 DDIT4 HCFC2 GTF2I FLVCR2 MLLT1 BCL2L12 TREX1 DHRS7 ALOX15B ARHGAP17 SLC9A8 EBNA1BP2 SARS2 ALDOC ITPKC ATP6V1A SLC16A7 RGS18 SEC23IP F13A1 PRADC1 MAN2A1 CD53 SLX4 HACD3 GPR35 NR1H3 FGD3 ZNF618 DDHD1 BCAT1 TGM2 ASTE1 CIC DAB2 MMD SLAMF9 EPSTI1 MORC3 GSTO1 LCP1 RBM15B ERCC8 ICAM3 MS4A7 KCNAB2 TRAT1 NT5C3A HERC5 NDUFS7 RMDN3 MTMR6 SRC HEATR9 ICOSLG MCM6 ZC3H12C NECTIN2 BAZ2B TRPM4 HSD11B1 CD109 ZNG1A BAK1 LAMTOR2 UBE2L6 HDAC9 RIPK2 ETNPPL PPP4R1 PIP4K2B CEP85L IRAG2 RNF24 CAT MAPK14 BTG2 TAPBP MINDY1 ISOC1 FYRD1 ANP32A SLC5A6 IDO1 SDR42E1 SLC25A37 TRIO TMEM205 ZNF169 KLHL42 SPEF2 FBXW7 COBLL1 FMR1 RNASEH2C CIITA TRIB1 LRG1 DGUOK TLR3 EIF3L PSEN2 FOS TBC1D7 TMEM143 TGIF1 FKBP9 PIM3 HHEX SERINC5 CBFA2T2 MYBPC2 SREK1 HSPB6 FMO5 TNFSF10 SREBF1 TFEC CD36 MAMDC2 S100A13 MDH1 FARSA SELENOM RAB27A PGM2L1 GALC ABRACL HERPUD1 USP25 TRIM21 HSD17B7 DEAF1 SIN3B SGK3 TRAF2 RBM8A ACAD11 MANSC1 CPSF3 GPRASP3 DUSP2 PML TSPAN7 CGAS EPB41L2 SRGAP2 PARP14 ZMYM1 GMFG RIT1 MFSD12 ALKBH7 ITPRID2 THUMPD2 SLC46A3 AGPAT3 SLC39A8 ARG2 EXD1 DMD C3AR1 HSPBP1 ARL6 DLC1 REXO1 CLDND2 PDE4A PDLIM4 SIK2 ARHGAP22 OTUD4 EPHX1 BACH1 EHHADH MARCO GINS1 BTLA LDLRAP1 ZNRD2 TMPO MRPS21 PTPN7 RPS4X ATXN7L3 ERGIC1 NLRP1 TMEM187 ALAD MRPL2 ZFYVE9 MSL2 MTHFD1 TPMT PANX1 WDR90 TRAF5 NIT2 TNS3 RHBDF1 PIWIL4 DENND4B RFESD MBOAT1 ITGAM SULT1C4 CSNK2A1 CFLAR PLAAT4 ABHD8 CD40 ARHGDIB ELK3 ZNF395 VLDLR RAB43 SPP1 IER2 GLRX TTYH2 DERL3 CRELD2 TMEM132A NCOR2 CCDC12 PPP1R12C CTSB MEAK7 FZR1 TULP4 KPNA4 MCCC1 TENT5C IL2RA SUCNR1 ETS1 DOT1L RWDD2B TRIB3 RAB20 CFB ADAP2 H2AJ PLD1 PPARGC1B DNMT3L AGRN ARL5B SYNE1 HNMT GSTK1 PAG1 DOK3 STK10 EML3 NFYA CELF2 LPCAT2 PEMT NUB1 POC1B PSME2 SEPTIN9 MON1B SLC1A5 IFI35 NEDD8 TASOR2 ACAT1 INHBA RGS9 CARMIL1 CDCA4 ZBTB39 INPPL1 SPESP1 CORO2A EPB41L3 PRKCE PDGFC CASK BATF2 MYLIP N4BP2L1 IDS TNS1 HMGCS1 KLHL21 LCK CD274 FUNDC1 WRAP53 SUGCT EMP1 RNF5 ETAA1 OAS1 RASA4B RND3 ADK USP36 PDCD1LG2 PEPD ACSS1 GSTA4 SLC38A1 GTPBP2 ZMPSTE24 IL22RA2 PPP1R15A LDHB CCDC62 ACER2 KDM6B LGALS3 PRAG1 SLC66A1 AQP11 PPFIBP1 SELL AIFM1 ARHGEF12 RUNX2 IFIH1 PLEKHA5 KDM5C ATP2A3 ERAP1 PKM SIGLEC1 GTPBP6 MOV10 ATP5F1D RINT1 ESYT1 CRY2 PKIG USF1 TMEM268 MFN2 HMGXB4 POLR3G GLT8D2 ABCG1 DENND2D MARCHF8 LRP8 RIPOR2 ECPAS RAB29 TRAFD1 PHRF1 MYO10 ZNF789 FADD AURKAIP1 RNF139 PARP1 EVL RAVER2 B3GALNT1 CASP10 NEURL3 HMGN3 RYR2 RNF213 TRANK1 MORN4 NT5C HCLS1 FNTB SAMD9L BAIAP2 DRAM2 MICAL2 SESN1 EMILIN1 ANKRD10 ICAM1 SERPING1 MAPK8IP3 RGS1 ACSS2 ERN1 MANBA NEURL4 SCRIB NIN ACTN3 TENT5A CCL5 IFNA7 CD79A CABLES2 ENPP2 TMEM156 SLC7A5 BCHE ACAT2 IFNGR1 B3GNT2 CXCL10 TRIM25 S100A10 AZIN2 DVL3 THNSL1 ADM ZNF639 IARS2 CFP PGBD2 MYD88 KYAT1 SCD SPSB1 CD3D MOB3C HSD17B4 ATXN3 AGAP3 PLEKHN1 PLK2 CDC42BPB TMEM53 DTX3L GALR1 ALDH1A1 CTSC MGAM IDO2 MARCHF5 GPX4 TICAM2 DOK2 PDK3 KLF7 OASL MLF2 TSPAN13 TSEN34 MRC1 PIK3CG STX11 ACAP2 BCL3 SACK1G SATB1 ABCD1 WNK2 SLC35G2 ANXA5 FAM13A NPEPPS BHLHE40 FEM1C NFKB2 KYAT3 LYZ PLCL2 GSN PPP2R5B NAF1 MYO6 PNPO SETD9 DYNLT3 CXCL14 ZNF326 IL7R ETV7 ANGEL1 SESN2 STAT2 CA13 TUBA4A PLBD1 RCBTB2 PLA2G7 CUBN USP18 MEF2C DTNBP1 SORL1 RHEBL1 ADSL GABPB2 ZNF48 PLXDC1 HOMEZ OSTF1 EIF3K PCCA NSUN7 RBM6 TLK2 FES DIPK2A KLHL5 GAB2 ZNF608 ACSL1 SLC2A6 RAB24 GRK5 PGM1 GPD1L TIMM50 STEAP2 WHRN SEC11C PRELID1 SCFD2 SPTBN1 PRPF8 DDIT3 SMCHD1 TAB3 FGGY PEX7 DPP9 CKAP4 SFXN3 CALML4 TESPA1 FOXP1 L3MBTL3 CRYL1 TSKU RBCK1 SYPL1 TMEM138 NCKAP1 NMI PECR PHPT1 A4GALT CDC25B PLEKHA3 H2AZ2 PSAT1 PCNX4 PCBD1 STOM PMAIP1 KLHL25 FN1 CAMK2D CARD8 STK26 TMEM192 FGD4 RPS5 ZDHHC9 UCP2 ACADSB LIMCH1 RAP1GAP2 SYNE2 RARRES2 RBMS2 APRT TIMP1 CCL8 CALML6 CCNH SEPTIN1 KNTC1 TDRD7 HSPB1 MOCS1 PSENEN CASS4 BCAT2 OAS3 ATP11A PIP4P1 GAMT NUCB2 AHCYL1 LAIR1 MKNK2 PHF2 TRAF4 PAIP2B NCOA1 GSTM4 SPARC TPST1 PFKFB3 SPEN ADD1 AP4S1 DLEC1 THRB HERC6 TPD52 JAZF1 ZDHHC18 CCDC9 ACP2 ATF4 DPY19L1 ZCCHC2 PHF8 NDUFAF1 PCNT LUZP1 DSE NOXA1 NID2 HSF2BP VPS13A GLA AZI2 DDAH2 PNPT1 CCRL2 TMPPE RFC2 FOCAD PCCB UROD BIRC3 POMK PARP15 PPAT SLC41A2 SASH3 SLC29A1 FASTK ACADM TNFRSF1B ARSB CUEDC2 DEF6 KLF6 NCKAP1L FBXO3 DVL1 ADD3 ZNF260 EVI2A TEAD2 GK PTGS1 BCL2L14 CSF1 FUT7 ACOD1 ISG20 PARP11 DUSP14 SLC12A7 NFKBIL1 ALOX5AP PHLPP1 TCF23 RAC2 PSD3 HECW2 CACNA1G VWA5A PTCH2 JUNB CAPN10 PPCDC ARHGAP30 COA1 N4BP1 PIK3C2A SLC18B1 CENPX BNIP3 MEFV A2M KIF27 STN1 SGSH PDCD2 PPIP5K1 RPUSD3 PPP1R15B SETD7 LTA4H CROT RBFA PLCG1 TLE5 ANGPTL6 CCDC77 NEK8 RAB31 TCEAL8 SRRD CYTIP IFT80 CEP135 CYP51A1 TIRAP CACNA1S RNASEL TMEM123 GSDME WDR11 ZC3HAV1 MSTO1 MARS1 TRIM22 AK1 SPR MGAT5 KBTBD6 NDST1 DHDH TSPAN32 MCTP2 CXCL6 SIK1 FOXO4 LRPPRC AP1B1 NFKBIE RGCC MAN2A2 SETDB2 TMEM218 ULK2 TMEM106A ZNF462 GNAQ PPM1N ARL15 PDGFRB TLR5 TBC1D24 CARD6 STX17 CD3G RALGDS TNIK FILIP1L EEF2K NOP53 TBC1D4 RDH16 AHR VMA21 PAXX MEF2A TLDC2 MEGF10 NSMCE1 OAS2 TIMP4 LDAH FRY SNX29 COPA SH3PXD2B GBE1 ZUP1 PSMB10 RAB30 SH2D1B CCL13 SPAG4 CYSLTR1 UBASH3B PCK2 ARHGAP35 P2RX7 ALG14 TJP2 FRRS1 TNFSF13B CEBPG NANS TENT4A CLCN7 MYO1F TOX4 PTRH1 SSBP3 PLEKHA2 MID1 DUSP12 SFXN2 PCNX1 CABIN1 PRKACB HOMER3 TEF SLC8A1 SCLT1 PLPP3 ALDH1A2 RHOH ACOT13 MERTK ADGRE3 TRPM2 CACNB1 MMUT NFE2L3 RCOR1 CAP1 GIMAP4 DENND5B SMAD1 CYP20A1 SP110 SDHC LMO4 TNPO1 IL16 PAPSS1 TSC22D2 EMD AXIN1 SNX30 CARHSP1 SORT1 IL7 CDADC1 P2RY14 MITD1 RASAL2 RAP2A THOC3 LONRF3 SMPD2 GOT2 EIF2AK2 SCRN3 MED10 CYB5R3 METTL18 COCH CERT1 ELOVL6 SCAP ANXA3 STARD5 HSD11B1L CRLF2 RNF19B MYCL ALDH7A1 CBLB ANKRD44 CATSPERG ADGRL1 MDH2 TEK PHLDB1 AGPAT5 GPR155 HIVEP2 MRPL51 MYCBP TCF4 CSNK1G1 PPIL1 GLDN JCHAIN PDCD4 IDI1 NEK7 RASGEF1B IL1B EHF EEIG1 GCA HSD17B10 BDH2 SLC36A1 PITPNC1 SP100 DNAJA1 HSH2D PIP5K1C DHX58 VIPAS39 CLIP2 STARD3NL CLIC2 PRDX4 STYX TRAF3IP2 SH2D3C ZMYM3 PRR5L TBC1D2 PLCB1 CDK17 ST18 TRIM35 IL27 SHFL PSMG2 NLRC5 RASSF4 CMPK2 FRMD6 ITGB8 KPTN ACE2 ABAT REPS2 FTO AK4 NQO1 TCP11L2 ZNF790 ACADVL CLEC4D NUP153 PPP3CA GART COPG2 ECI2 RTN4IP1 SBF1 PRIMPOL RIMOC1 IRF1 CCDC106 TRIM33 TBC1D10C SPECC1 MAP3K4 PM20D2 PTGR2 MOSPD3 TP53INP1 HAPSTR1 ARL6IP4 SCARB1 AAAS ACOT8 IRF4 SLC7A1 RAB12 IRS2 ZNF319 WDR81 CYB561A3 AXL SERTAD1 ARL6IP5 SAMHD1 ARHGAP4 RCAN1 ABI1 RRBP1 IL15 SLC8B1 DBR1 ST8SIA6 TMEM236 TSTD2
Column: jvi.01761-25-s0006.xlsx-S1_DEGs_in_clusters_1-6-Unnamed_2

Paper: PMC12817944
